Paper: PMC11750657
Gene lists read by software from the paper's tables and supplementary files (Rummagene). Names were converted to human gene symbols, whatever the organism studied; row order is not kept.

Column: fimmu-15-1516145.nxml-Table_1-Drp1-associated_Genes
Genes (17): NELL2, S1PR3, HES6, PHB1, ARL4C, OPTN, PDE4D, MCTP2, PDCD2L, OLR1, BCL2, ITPR3, LONP1, TOMM40, SGK1, UPP1, LEF1
